Paper: PMC11932503
Gene lists read by software from the paper's tables and supplementary files (Rummagene). Names were converted to human gene symbols, whatever the organism studied; row order is not kept.

Column: JMedLife-18-125.nxml-Table_1-Antibody
Genes (5): CD5 CD68 CD8A FCER2 PTPRC
